Source: Rummagene, which extracts columns of genes from supplementary tables. Genes are given as human symbols even where the study used another organism, and not in the table's order.

Genes (15): LGALS3 TACC3 ESR1 TP53BP2 BIRC5 LOXL2 CTHRC1 SOCS3 GSN MYBL2 FOXM1 STAT1 TYMS IGFBP3 ECT2
Column: OncolRes-33-56708-s007.docx-8-Gene_Symbol

Paper: PMC12144658
